Paper: PMC6993058
Source: Rummagene, which extracts columns of genes from supplementary tables. Genes are given as human symbols even where the study used another organism, and not in the table's order.

Column: Table_3.csv--Unnamed_6
Caption: A in splicing consensus region of 3' splice site (Prioritized variants are listed in **Table S3**)  Click here for additional data file
Genes (32): NPC1 TDP1 JAG1 CYBB CST3 PMS2 VPS13A FANCI COL18A1 LIME1 FIG4 ATN1 GFI1 MUC6 CFTR LDHB FLNA FGF14 KRT2 COL7A1 STRC FGF8 EPPK1 NISCH TFAP2C POTEJ SLC25A13 ATXN3 CDH23 ALDH18A1 RP1L1 ALDOB
